Paper: PMC9570789
Source: Rummagene, which extracts columns of genes from supplementary tables. Genes are given as human symbols even where the study used another organism, and not in the table's order.

Column: molecules-27-06220.nxml--Target_Proteins
Caption: Figure 5. The docking score and binding energy were critical criteria for screening components (**Table 2**)  Binding energies and interaction of potential docked compoundsAKT1SolanidineHeptahydroxyFlavoneBCL2L1QuercetinEGFRESRLeptinidineH1F1AHRASMTORTNF
Genes (7): AKT1 TNF HRAS BCL2L1 MTOR ESR1 EGFR
